Source: Rummagene, which extracts columns of genes from supplementary tables. Genes are given as human symbols even where the study used another organism, and not in the table's order.

Genes (10): BHMT, ALDH1L2, DHFR, CBS, ATIC, ATP5IF1, CTH, CPS1, ALDH1L1, AMT
Column: epi-24-0189.nxml-Table_2-AHCY

Genes (11): FTCD, LRP2, GCH1, FOLR2, FPGS, DPEP1, GGH, GART, FOLR3, FOLH1, FOLR1
Column: epi-24-0189.nxml-Table_2-DHFRL1

Genes (11): PIPOX, MTHFS, MTHFR, MTRR, NOX4, MTHFD1, MTHFD2, MMUT, MTR, MTHFD2L, MTHFD1L
Column: epi-24-0189.nxml-Table_2-MPST

Genes (9): SLC19A2, SHMT1, SHMT2, SLC19A3, SLC46A1, SARDH, SLC19A1, TYMS, SLC25A32
Column: epi-24-0189.nxml-Table_2-RTBDN

Genes (12): SLC46A1, LRP2, CBS, MTHFD1L, GCH1, SLC19A3, SHMT2, CTH, NOX4, FOLH1, NXPH4, CPS1
Column: epi-24-0189.nxml-Table_3-Symbol

Paper: PMC11369612
